Paper: PMC12769135
Gene lists read by software from the paper's tables and supplementary files (Rummagene). Names were converted to human gene symbols, whatever the organism studied; row order is not kept.

Column: main.nxml-Table_1-No
Genes (19): FAU, HTR1E, PSMD1, RPS13, RPS15, RPS16, RPS17, RPS18, RPS19, RPS20, RPS21, RPS23, RPS24, RPS25, RPS26, RPS27, RPS28, RPS29, RPS5
